Paper: PMC7886241
Source: Rummagene, which extracts columns of genes from supplementary tables. Genes are given as human symbols even where the study used another organism, and not in the table's order.

Column: idr-14-555.nxml--Isolate
Caption: with EtBr. In presence of 1024 μg/mL ciprofloxacin with EtBr, resistance reached 19.2% (5/27). **Table 2**  Efflux Activity at Varying Concentrations of Ethidium Bromide and Corresponding gyrA and parC Gene MutationsK1K3K6K9K12K13K15K17K18K19K20K21K23K25K26K27K28K29K30K31K32K33K35K36K41K42K43
Genes (15): KRT20 KRT23 KRT3 KRT17 KRT27 KRT31 KRT1 KRT32 KRT9 KRT36 KRT19 KRT18 KRT25 KRT15 KRT26
